Paper: PMC4630875
Source: Rummagene, which extracts columns of genes from supplementary tables. Genes are given as human symbols even where the study used another organism, and not in the table's order.

Column: 13063_2015_Article_986.nxml--Gene_symbol
Caption: PCR Array (Qiagen) will be used to examine gene expression of candidate genes (Table **1**)  Gene expression listGABBR1GABBR2GABRA1GABRA2GABRA4GABRA5GABRA6GABRB1GABRB3GABRDGABREGABRG1GABRG2GABRG3GABRQGABRR1GABRR2ADCY7ADORA1ADORA2ACACNA1ACACNA1BGNAI1GNAQGPHNSNCANSFP2RX7SLC1A3SLC32A1SLC38A1SLC6A1SLC6A11SLC6A12SLC6A13ABATALDH5A1GAD1GLSGLULPHGDHDRD1DRD2DRD3DRD4DRD5COMTDBHDDCMAOATHSLC6A3SLC6A4MAOBHTR1AGRIA1GRIA2GRIA3GRIA4GRIK1GRIK2GRIK4GRIK5GRIN1GRIN2AGRIN2BGRIN2CGRM1GRM2GRM3GRM4GRM5GRM6GRM7GRM8ADRA1AADRA1DADRA2AADRB2ADRB3SLC18A2SLC6A2CYP3A4CYP2D6CYP2E1ARNRG1BDNFABCG2ABCB1GAPDHSADHB2M
Genes (92): DRD3 MAOA DDC GRIA2 ABAT SLC6A2 GABRA2 CYP2D6 SLC6A13 ADORA1 ADCY7 GRIA1 GLS GNAQ GABBR1 DRD4 GABRG3 GRIN1 GRIK5 GRM7 SNCA BDNF ADRA2A GPHN SLC6A3 SLC18A2 DRD1 DBH GRIN2A TH GABRQ ALDH5A1 GRIN2B ABCG2 SLC32A1 GRM3 SLC1A3 DRD5 ADRB3 HTR1A GABRA5 GABRE SLC6A4 ADRB2 GABRB1 GRIK4 GNAI1 GRIK1 GABRB3 NRG1 GABRA1 SLC6A1 GRM8 CYP3A4 ADRA1D SLC6A12 GABBR2 GRIK2 B2M DRD2 AR GABRA4 GRM6 ADORA2A PHGDH GABRG2 ABCB1 GABRR2 SLC38A1 GRM2 P2RX7 GRM5 NSF CACNA1B MAOB ADRA1A GRIA3 GABRA6 SLC6A11 GAD1 GRIA4 GABRR1 CACNA1A GLUL GAPDH GABRG1 GRIN2C GRM4 CYP2E1 GRM1 GABRD COMT
